Source: Rummagene, which extracts columns of genes from supplementary tables. Genes are given as human symbols even where the study used another organism, and not in the table's order.

Genes (44): BTN2A1, C16orf89, CADM1, CFAP276, CHAF1B, CHEK1, CILP2, CLDN15, CLPS, COQ10B, CRYM, CYLD, DOK2, DYNLRB1, EIPR1, FAHD2B, FGF6, GNAO1, GOLGA8B, HBE1, HRH2, LRRC47, NT5C3A, PHF12, PLEKHB2, PPP1R3E, PRKAB2, PRPS2, RAB5B, RC3H2, RHOT1, SAXO4, SEC11A, SEC61B, SGMS2, SLAIN2, SLC25A44, SLC2A12, SLC49A4, SMG5, SUGT1, SYBU, TMA16, WDR53
Column: 41540_2019_90_MOESM4_ESM.xlsx-CRC_GeneSets-Unnamed_204
Caption: of the data, the clusters of co-expression (subsequently referred to as modules, Supplemental Table **2**)  Supplemental Table 2

Genes (43): BTNL3, C19orf12, CALB2, CHCHD1, CHERP, CIRSR, CLDN23, CNGB1, CTNNA1, CYSLTR1, DLL1, DOK3, EMG1, FAM53A, FGF21, GNAT3, HDAC5, HS6ST2, LSM1, MRPS33, NUDCD3, PIGW, PNKD, PPP1R13B, PQBP1, PRPF3, PRRG1, RAI1, RCL1, RCOR1, RMND5B, SECISBP2, SECISBP2L, SIN3A, SLBP, SLC39A1, SLC7A1, SMKR1, SPATA31H1, SUPT20H, SYT7, TMEM33, XPC
Column: 41540_2019_90_MOESM4_ESM.xlsx-CRC_GeneSets-Unnamed_205
Caption: of the data, the clusters of co-expression (subsequently referred to as modules, Supplemental Table **2**)  Supplemental Table 2

Genes (40): BTNL8, CALCRL, CHID1, CHMP2B, CITED4, CLRN3, CNTFR, CRBN, CTSE, CYTH1, DMBT1, DNAAF9, DPEP2, EDEM2, ENPP4, FICD, GOLGA8N, HMBOX1, HSPBP1, LSM10, NUDT1, PIP4K2B, PODXL2, PPP2R3C, PRAME, PSEN2, PSMD10, RANGRF, RDH11, REXO4, RNF135, SACK1A, SELENOS, SEMA4D, SLC25A48, SLC7A6, SYCP2, TAF2, TMEM128, ZNF33B
Column: 41540_2019_90_MOESM4_ESM.xlsx-CRC_GeneSets-Unnamed_206
Caption: of the data, the clusters of co-expression (subsequently referred to as modules, Supplemental Table **2**)  Supplemental Table 2

Genes (41): BTNL9, C2orf81, CABCOCO1, CALD1, CHMP1A, CHRM1, CLCN1, CMAS, CNTN1, CXCL1, CYTH4, DMKN, DPYD, EDN1, ENTPD7, FKBP1B, GON4L, HYOU1, LUZP1, MTERF1, NUP205, PNPO, POMGNT1, PPP2R5C, PRDX4, PSMB4, PUDP, RAP1GAP2, RFK, RIOX1, RNFT1, SACK1G, SENP8, SLC20A2, SLC27A2, SLC30A9, SLC39A10, SYNJ2, TATDN1, TMEM129, ZNF35
Column: 41540_2019_90_MOESM4_ESM.xlsx-CRC_GeneSets-Unnamed_207
Caption: of the data, the clusters of co-expression (subsequently referred to as modules, Supplemental Table **2**)  Supplemental Table 2

Genes (41): C3orf18, CACNA2D1, CALHM2, CHMP2A, CHUK, CLDN9, CNEP1R1, COL26A1, CTNNB1, CXCL2, CYTIP, DMXL2, DRAM1, EEA1, EPRS1, GOT1L1, GP6, HOXC8, IDUA, LYPLA2, NUP42, PHETA1, POLDIP2, POPDC1, PPIE, PRICKLE3, PSMD4, RAB9A, RAPGEF3, RMI1, RPL23, RPL36AL, SETX, SLC25A15, SLC35D1, SLTM, SMYD2, TBC1D31, TBC1D4, TMEM144, ZNF445
Column: 41540_2019_90_MOESM4_ESM.xlsx-CRC_GeneSets-Unnamed_208
Caption: of the data, the clusters of co-expression (subsequently referred to as modules, Supplemental Table **2**)  Supplemental Table 2

Genes (40): CACNA2D3, CALHM5, CHMP6, CIP2A, CLDN14, CNTNAP2, COLGALT2, CUL2, CXCL3, DAPK1, DNAH2, EBI3, EEPD1, ERCC3, FAM110D, FAM194C, GP5, GPATCH2L, HOXC10, IGFBP2, NCAPG2, ONECUT3, POLG2, PPIH, PPP2R5E, PRKX, PTTG2, RAP2C, RNF20, RPS6KB1, RTRAF, SGMS2, SH3GLB2, SLC25A30, SMAD1, SMAD3, SMYD3, TBC1D5, TCEA1, TMEM184C
Column: 41540_2019_90_MOESM4_ESM.xlsx-CRC_GeneSets-Unnamed_209
Caption: of the data, the clusters of co-expression (subsequently referred to as modules, Supplemental Table **2**)  Supplemental Table 2

Genes (40): C1QL1, CADM1, CALU, CHORDC1, CISD1, CMKLR2, COBLL1, COXFA4, CUL9, CYP2C18, DNAJC1, ECEL1, EFNA1, ERLIN1, FLT4, GPD1, HOXC12, IL4R, NIBAN3, OPN3, POU2F3, PPP1R8, PPP3CB, PURA, RBBP7, RNASEK, RNF38, RPTOR, SAV1, SIGIRR, SIN3A, SLC46A3, SMARCA5, SNAP23, SNAP47, TDRD3, TERF1, TEX55, TNIP2, ZXDC
Column: 41540_2019_90_MOESM4_ESM.xlsx-CRC_GeneSets-Unnamed_210
Caption: of the data, the clusters of co-expression (subsequently referred to as modules, Supplemental Table **2**)  Supplemental Table 2

Genes (41): C1orf56, CALB2, CAMK1G, CHRNA6, CKAP2L, CLPS, COL9A3, CPA1, CWC22, CYP2J2, DEF6, DNAJC12, EDEM1, EFNA3, ERP29, FMN2, GPR22, GPR87, HPD, ILF3, LZIC, NDUFB2, ORC5, PPM1D, PPP3R1, PRDX1, PRPS1, RAB3GAP2, RBM3, RNF10, RPP25L, RSAD1, SCFD1, SLC25A48, SMARCAD1, SNAPC5, SNAPIN, SNX16, TEX30, TGFBR2, TRAPPC11
Column: 41540_2019_90_MOESM4_ESM.xlsx-CRC_GeneSets-Unnamed_211
Caption: of the data, the clusters of co-expression (subsequently referred to as modules, Supplemental Table **2**)  Supplemental Table 2

Genes (42): CALCRL, CAMSAP2, CHTF18, CLDND1, CNGB1, COMMD7, CPLANE1, CPM, CWC25, CYP3A5, DENND3, DOK4, EFNA4, ELMO1, ESPL1, FAM181B, FOLR3, GPR88, GRAMD2B, HACL2, HRH4, MAD2L2, OSBPL3, PPP4R3A, PRKAR1A, PRKCZ, PRPS2, RABGAP1L, RBM10, RNF146, RRAGA, RUNDC1, SDR39U1, SIGMAR1, SLC27A2, SMIM19, SMIM20, SNRPE, SPIDR, TFDP1, TGS1, TRIM2
Column: 41540_2019_90_MOESM4_ESM.xlsx-CRC_GeneSets-Unnamed_212
Caption: of the data, the clusters of co-expression (subsequently referred to as modules, Supplemental Table **2**)  Supplemental Table 2

Genes (40): C1orf87, CALD1, CAND2, CIAPIN1, CLSPN, CNTFR, CPA6, CPNE9, CYP2C8, DNAJC5B, DOP1B, EIF2S2, EMILIN2, EXOC6, GPR135, HSD17B3, INKA1, IRF3, MAGOH, NFE2L3, PAXIP1, PRMT5, PRMT6, PRPSAP1, PRRG1, RABIF, RBM41, RNF167, SAP30BP, SAPCD2, SEC23A, SLC25A25, SLTM, SNX25, SNX27, SPATA13, STAU2, TGDS, THEM6, TRPV6
Column: 41540_2019_90_MOESM4_ESM.xlsx-CRC_GeneSets-Unnamed_213
Caption: of the data, the clusters of co-expression (subsequently referred to as modules, Supplemental Table **2**)  Supplemental Table 2

Genes (39): AFG2A, C1orf94, CALHM2, CAP2, CIC, CNOT2, CNTN1, CPNE1, CPPED1, CYP2D6, CYP3A43, DNAJC28, DPP4, EIF6, ENPP2, EXOSC1, FOXE1, GPR150, GTF2H3, IRGQ, NIPSNAP2, PDAP1, PRPF38A, PRR15L, PRR3, PSMD10, RAD1, RBMX2, RPA1, SAT1, SDF2, SEL1L, SMAD3, SNRPA1, SPRY2, STK3, TIGD5, TSBP1, TTLL13
Column: 41540_2019_90_MOESM4_ESM.xlsx-CRC_GeneSets-Unnamed_214
Caption: of the data, the clusters of co-expression (subsequently referred to as modules, Supplemental Table **2**)  Supplemental Table 2

Genes (40): C6orf15, CALHM5, CKAP5, CNOT9, COL26A1, CPNE2, CPT1C, CYP2U1, CYP4V2, DNASE2, DQX1, ELAVL2, ENTHD1, EZR, FOXJ1, GSDMC, HSPB3, ISOC2, MAN1A1, NOM1, PEX1, PSEN1, PSMA5, PSMB3, PUDP, RALGPS2, RLIM, RPAIN, SEMA4F, SETD3, SLC25A51, SNAP23, SNUPN, SPMIP3, SPRR1A, SPRYD7, SYBU, TM9SF2, TMEM43, UBA6
Column: 41540_2019_90_MOESM4_ESM.xlsx-CRC_GeneSets-Unnamed_215
Caption: of the data, the clusters of co-expression (subsequently referred to as modules, Supplemental Table **2**)  Supplemental Table 2

Genes (43): C1orf105, C6orf58, CALU, CARTPT, CLEC16A, CNPY2, COLGALT2, CRB2, CREB3L3, CYP3A4, CYSTM1, DOCK2, DRC3, ELMO2, ENTR1, EOMES, FAH, FOXL2, GTSE1, H6PD, HTR3C, ITGA3, MAN1A2, NT5C3A, PHF14, PSMA3, PSMB2, PSMC5, RAB9A, RBM8A, RNF113A, RPH3AL, SGPP1, SLC27A4, SLC9D1, SNAPC5, SNX1, SPRR1B, SPRTN, SRPK1, SYT7, TMEM65, UBE2D3
Column: 41540_2019_90_MOESM4_ESM.xlsx-CRC_GeneSets-Unnamed_216
Caption: of the data, the clusters of co-expression (subsequently referred to as modules, Supplemental Table **2**)  Supplemental Table 2

Genes (42): AFG2B, C8B, CAMK1G, CASQ2, CIROZ, CLIP2, CNTN2, CRH, CROT, DAG1, DBR1, DOCK8, DSG3, EMILIN3, EPB41L3, FAHD2A, FAM229A, FOXN1, HAND1, HTR6, ITGB4, MANEAL, NUDCD3, PKP4, PSMA6, PSMD3, PSRC1, RAP2C, RBM34, RNF128, RTN4, SEC16A, SFXN4, SHCBP1L, SLC31A1, SPRR3, SRP9, STARD13, TAF2, TMEM117, TMEM68, UBE2K
Column: 41540_2019_90_MOESM4_ESM.xlsx-CRC_GeneSets-Unnamed_217
Caption: of the data, the clusters of co-expression (subsequently referred to as modules, Supplemental Table **2**)  Supplemental Table 2

Genes (38): C1orf159, CAMSAP2, CAV1, CLNS1A, COA5, CPA1, DBT, DDB2, DOCK10, DUOX2, ENGASE, ERMN, FAIM2, FOXO4, HAPLN1, HAUS2, ICOSLG, ITPRIPL1, MAP3K1, NUDT1, PLEKHA8, PSMD11, PTGFRN, RBBP7, RCOR3, RP2, SAT2, SIPA1L1, SIRT7, SLC35D2, SPG11, SRP72, SSR2, STK24, TATDN1, TMEM70, TMF1, UGT8
Column: 41540_2019_90_MOESM4_ESM.xlsx-CRC_GeneSets-Unnamed_218
Caption: of the data, the clusters of co-expression (subsequently referred to as modules, Supplemental Table **2**)  Supplemental Table 2

Genes (39): ARHGAP42, CAND2, CAV2, CFAP276, CLP1, COMMD2, CPM, CRP, CSE1L, DCAF8, DEFA5, DOK2, DUOXA2, ENPP3, ERO1B, FAM241B, FOXS1, JOSD2, MAP3K6, NHERF1, NUP205, PSMB5, PSMD12, PTPRF, RBM3, RFESD, RPGR, SC5D, SEC61B, SHLD2, SIVA1, SMC2, SNRPA1, SPG21, STX18, STX6, TBC1D31, TMTC4, USO1
Column: 41540_2019_90_MOESM4_ESM.xlsx-CRC_GeneSets-Unnamed_219
Caption: of the data, the clusters of co-expression (subsequently referred to as modules, Supplemental Table **2**)  Supplemental Table 2

Genes (43): C9orf57, CAP2, CATSPERQ, CAVIN1, CLPB, COMMD3, COP1, CPNE9, CRX, CSNK2A2, DCLRE1C, DEFA6, DOK3, DUSP4, ENPP5, EVI2A, FRS3, HBE1, IFNA2, KCNV2, MAP3K13, NUP42, PLOD3, PSMC1, PSME3, PUM1, RBM10, RPGRIP1L, SCD, SECISBP2, SLC16A14, SLC25A10, SMC5, SNUPN, SPATA31H1, SRP14, SUCLA2, SUCO, TACC3, TCEA1, TPP2, TSLIG3A, USP38
Column: 41540_2019_90_MOESM4_ESM.xlsx-CRC_GeneSets-Unnamed_220
Caption: of the data, the clusters of co-expression (subsequently referred to as modules, Supplemental Table **2**)  Supplemental Table 2

Genes (38): CAVIN2, CLPP, COPS7A, CPPED1, CRYBA2, CSTF1, DCP1B, DENND2D, DPEP2, DUSP10, ENTPD5, EVI2B, FAT2, FSTL4, HDAC5, HIPK3, IFNA4, KDELR1, ONECUT3, PMPCB, PSMC6, PTRH2, PUSL1, RBM41, RHCE, RPL10L, SCO1, SEMA4D, SLC25A19, SLC39A9, SNX1, SUGT1, TACR3, TADA1, TERF1, TIMCC, TONSL, UTP3
Column: 41540_2019_90_MOESM4_ESM.xlsx-CRC_GeneSets-Unnamed_221
Caption: of the data, the clusters of co-expression (subsequently referred to as modules, Supplemental Table **2**)  Supplemental Table 2

Genes (38): AFG2B, C2orf81, CARTPT, CAVIN3, CLPTM1, COPS9, CPT1C, CRYBA4, DDHD1, DGKA, DPYD, ECH1, EPB41L1, EVL, FAM161A, FUT5, HFE, HNRNPA1, IFNA17, KDM4B, MARCKSL1, OPN3, PYCR1, PYM1, RAD54L, RBMX2, RHD, SEC24C, SLC25A39, SLIRP, SMU1, SUPT20H, TADA2B, TAF1A, TBC1D2B, TGFBR2, TOP1MT, UVSSA
Column: 41540_2019_90_MOESM4_ESM.xlsx-CRC_GeneSets-Unnamed_222
Caption: of the data, the clusters of co-expression (subsequently referred to as modules, Supplemental Table **2**)  Supplemental Table 2

Genes (40): C10orf62, C3orf18, CASQ2, CBL, CMC2, COPZ1, CREB3L3, CRYBB2, CTNNBL1, DDIT3, DRAM1, ECI2, EPB41L2, F13A1, FAM168B, FUT7, HHIPL2, IFNB1, KEAP1, MECR, ORC5, RAB11FIP4, RAB2B, RBM15, RICTOR, RLIM, RPS6KA3, SETX, SLC35B1, SMIM13, SNAPC4, SPG11, SYCP2, TAF5L, TAPT1, TCF12, TGS1, TPD52, TRIM13, WDR1
Column: 41540_2019_90_MOESM4_ESM.xlsx-CRC_GeneSets-Unnamed_223
Caption: of the data, the clusters of co-expression (subsequently referred to as modules, Supplemental Table **2**)  Supplemental Table 2

Genes (38): CAV1, CBX6, CMIP, COQ3, CRH, CRYGC, CTSA, DHRS9, DUSP19, EDAR, EPB41L4B, FAM194C, FAM20A, FCN2, HMBOX1, IFNE, KHSRP, MED8, OSBPL3, RAB8A, RAD51C, RCC1, RNF113A, RNF115, RRAGB, SH3GLB2, SLC38A10, SNAPC1, SPG21, SPMIP5, SYNJ2, TASOR2, TATDN3, TBC1D1, THEM6, TPRA1, TSC22D1, ZDHHC6
Column: 41540_2019_90_MOESM4_ESM.xlsx-CRC_GeneSets-Unnamed_224
Caption: of the data, the clusters of co-expression (subsequently referred to as modules, Supplemental Table **2**)  Supplemental Table 2

Genes (40): C11orf16, CAV2, CC2D2A, CNFN, COQ5, CRYGN, CTSH, CYRIA, DDX17, EBI3, EDN3, EPB41L5, FANCD2, FGF6, HNRNPH1, IFNL1, KIAA1191, MEGF9, PAXIP1, RAB15, RCC2, RNF128, RNF187, RYR2, SERINC1, SIGIRR, SLC39A11, SLC49A4, SNW1, SOX3, SRP14, TBC1D14, TBC1D4, TBCE, TEX55, TEX9, TIGD5, TRAM1, TUBGCP3, ZGRF1
Column: 41540_2019_90_MOESM4_ESM.xlsx-CRC_GeneSets-Unnamed_225
Caption: of the data, the clusters of co-expression (subsequently referred to as modules, Supplemental Table **2**)  Supplemental Table 2

Genes (38): C11orf42, CAVIN1, CCDC3, CNOT1, COQ7, CRP, CTSV, DDX42, ECEL1, EGF, EPDR1, FAM78A, FAR2, FGF21, GABBR2, HOXC8, IFT22, KLF16, MFN2, PDAP1, RABGGTA, RAPGEFL1, RER1, RNPEP, RP2, SCFD2, SGPL1, SLC46A1, SNX6, SPOUT1, TBC1D5, TBCK, TDRKH, TICRR, TMEM43, TRAPPC9, TULP4, ZNF22
Column: 41540_2019_90_MOESM4_ESM.xlsx-CRC_GeneSets-Unnamed_226
Caption: of the data, the clusters of co-expression (subsequently referred to as modules, Supplemental Table **2**)  Supplemental Table 2

Genes (41): C11orf87, C4orf17, CAVIN2, CCDC8, CNOT3, COX5B, CRX, CST6, CTTNBP2, DDX59, DLL1, EDEM1, EGLN3, EPHB2, FAM124A, FASTKD1, FICD, HOXC10, HP1BP3, IGFL1, KLHDC3, NOAZFP, PEX1, RBM11, RLF, RPGR, RPS6KC1, SCMH1, SGSM2, SIGMAR1, SLC71A1, SMARCD2, SOCS4, SPTLC1, TBC1D2B, TDRD3, TFB2M, THAP6, TIPIN, TMEM65, TRIQK
Column: 41540_2019_90_MOESM4_ESM.xlsx-CRC_GeneSets-Unnamed_227
Caption: of the data, the clusters of co-expression (subsequently referred to as modules, Supplemental Table **2**)  Supplemental Table 2

Genes (42): C14orf93, CAVIN3, CCDC9B, COX7A2L, CPLANE1, CRYBA2, CST9, CWH43, DENND4B, DMBT1, EHHADH, ELMO1, EPHB3, FASLG, FASTKD2, FKBP1B, GABRQ, HOXC12, IGSF1, KLHL26, MIB2, PHF14, POLD2, RAP2B, RDM1, RNF19B, RPGRIP1L, RRP15, SCML1, SLC11A2, SLC25A25, SMARCE1, SOS2, SSNA1, TBCEL, TESMIN, THAP9, THEM4, TJP1, TMEM68, TYW2, UBAC2
Column: 41540_2019_90_MOESM4_ESM.xlsx-CRC_GeneSets-Unnamed_228
Caption: of the data, the clusters of co-expression (subsequently referred to as modules, Supplemental Table **2**)  Supplemental Table 2

Genes (38): CBL, CCDC28B, COA4, COX14, CRYBA4, CST11, CXADR, DENND5B, DMKN, ELL2, EMILIN2, ERBB3, FBLN7, FBXL14, GALK1, HPD, IGSF3, KMT2B, MICALL2, PKP4, POLM, RASL11A, RETREG3, RNF220, RPL10L, S100G, SCML2, SLC25A11, SMG8, SPA17, STOML2, TCF12, TEX30, THSD7B, TLNRD1, TMEM70, TSNARE1, UBL3
Column: 41540_2019_90_MOESM4_ESM.xlsx-CRC_GeneSets-Unnamed_229
Caption: of the data, the clusters of co-expression (subsequently referred to as modules, Supplemental Table **2**)  Supplemental Table 2

Genes (39): CBX6, CCDC50, COG4, CPSF3, CRYBB2, CT55, CXCR3, DENND6A, DMXL2, EML2, ENPP2, FBP1, FBXL15, GATA4, GFUS, HRH4, IFRD1, IGSF11, KPTN, MIER1, PLEKHA8, POLR2J, RBBP4, RFNG, RORC, SCAMP3, SH3KBP1, SLC25A51, SLC27A1, SMYD5, SPATA7, STRBP, TFDP1, TIFA, TM2D3, TMCO1, TMEM123, TSBP1, UCHL3
Column: 41540_2019_90_MOESM4_ESM.xlsx-CRC_GeneSets-Unnamed_230
Caption: of the data, the clusters of co-expression (subsequently referred to as modules, Supplemental Table **2**)  Supplemental Table 2

Genes (39): ARHGAP42, C6orf15, CC2D2A, CCDC69, COG7, CRADD, CRYGC, CXXC4, DHDH, DNAH2, EMP2, ENTHD1, EREG, FBXO5, FCAR, HSD17B3, IL5, INO80D, INSYN1, KXD1, MIGA1, RBBP5, RHBDF2, RPA2, RPS6KA3, SCCPDH, SLC27A4, SLC9A6, SLU7, SNF8, SPATA9, STX17, TEX9, TGDS, TIGD2, TM7SF3, TMEM9, UBE2V2, UFM1
Column: 41540_2019_90_MOESM4_ESM.xlsx-CRC_GeneSets-Unnamed_231
Caption: of the data, the clusters of co-expression (subsequently referred to as modules, Supplemental Table **2**)  Supplemental Table 2

Genes (41): C16orf46, C6orf58, CATSPERQ, CCDC3, COLGALT1, CREB1, CRYGN, CTAG2, CXXC5, DHRSX, DNAJC1, ENDOD1, EOMES, ERGIC3, FBXO21, FCER1G, FLT4, GFER, IL9R, INPP5B, LAD1, MICOS10, PLOD3, POMZP3, RBM23, RHOT1, RPAP2, RRAGB, SCYL3, SLC10A3, SLC31A1, SMCR8, SNX11, SPTLC2, SURF1, TICRR, TMA16, TMED3, TMEM79, UBE2W, UGGT2
Column: 41540_2019_90_MOESM4_ESM.xlsx-CRC_GeneSets-Unnamed_232
Caption: of the data, the clusters of co-expression (subsequently referred to as modules, Supplemental Table **2**)  Supplemental Table 2

Genes (39): C16orf82, C8B, CCDC8, CCDC80, COMMD9, CRIPT, CTRC, CYB5B, DHX36, DNAJC12, EPB41L3, EPB41L4A, ERICH2, FCER2, FCGR1A, FMN2, GGN, HSPB3, IL16, INTS3, LGALS3BP, PMPCB, PON2, RMND5B, RPF1, RYR2, SDCCAG8, SLC35D2, SMG6, SOCS7, SPTSSA, SURF2, TIPIN, TM9SF2, TMEM183A, TMEM33, TMEM62, TONSL, UPF3A
Column: 41540_2019_90_MOESM4_ESM.xlsx-CRC_GeneSets-Unnamed_233
Caption: of the data, the clusters of co-expression (subsequently referred to as modules, Supplemental Table **2**)  Supplemental Table 2

Genes (38): CCDC88A, CCDC9B, CHCT1, COMTD1, CRY1, CST6, CTU2, CYFIP2, DHX57, DOK4, EPHA2, ERMN, ERP27, FGD6, FOLR3, GJA3, HTR3C, IL17RA, INTS6L, LIG1, PON3, RCOR1, RNF135, RPS6KA1, SCFD2, SDE2, SLC25A5, SLC9D1, SMC2, SMYD4, SRP54, SURF6, TJP1, TMEM64, TMEM87A, TOP1MT, UBXN2B, USP12
Column: 41540_2019_90_MOESM4_ESM.xlsx-CRC_GeneSets-Unnamed_234
Caption: of the data, the clusters of co-expression (subsequently referred to as modules, Supplemental Table **2**)  Supplemental Table 2

Genes (34): C17orf67, CCDC28B, CCDC92, COPE, CRYZL1, CST9, CUX2, CYP2B6, DICER1, DOP1B, EPHA4, ERO1B, ERVMER34-1, FGF22, GLTPD2, HTR6, LIN37, POP7, RDH11, RNFT1, SCMH1, SDHC, SLC25A14, SMC5, SPACA1, STON2, SWI5, TLNRD1, TMEM117, TMEM128, TMOD3, TPD52, UQCRB, USPL1
Column: 41540_2019_90_MOESM4_ESM.xlsx-CRC_GeneSets-Unnamed_235
Caption: of the data, the clusters of co-expression (subsequently referred to as modules, Supplemental Table **2**)  Supplemental Table 2

Genes (40): C17orf78, C9orf57, CCDC102A, CCDC50, COQ9, CS, CST11, CXCR5, DIP2A, DPP4, EPHA10, ESPN, EVI2A, FCGR2A, FOXE1, GNAT1, ICOSLG, IL36A, JADE1, LMF2, MMACHC, PACC1, POR, RIOX1, RPL23, RTCA, SCML1, SERGEF, SLC25A43, SNX3, SPAG9, STRN3, SYK, TM2D3, TMEM129, TMF1, TP53BP1, TPRA1, UTP14C, UTP23
Column: 41540_2019_90_MOESM4_ESM.xlsx-CRC_GeneSets-Unnamed_236
Caption: of the data, the clusters of co-expression (subsequently referred to as modules, Supplemental Table **2**)  Supplemental Table 2

Genes (39): CCDC102B, CCDC69, CORO1B, CSN1S1, CT55, CYP2S1, DIP2B, DQX1, EPN3, ESRRG, EVI2B, FCGR2B, FKBP4, FOXJ1, GNMT, IQCB1, KANSL1L, LMNB2, MMEL1, POT1, RPL36AL, RPS6KB1, SCML2, SFT2D2, SLC35A2, SMU1, SNX9, SPOP, STXBP6, TAMM41, TASL, TIPE1, TM7SF3, TMEM144, TMTC4, TPM1, TRAM1, VCPIP1, VDAC3
Column: 41540_2019_90_MOESM4_ESM.xlsx-CRC_GeneSets-Unnamed_237
Caption: of the data, the clusters of co-expression (subsequently referred to as modules, Supplemental Table **2**)  Supplemental Table 2

Genes (35): CORO7, CSTB, CYP2R1, CYP4F2, DIS3L2, DRC3, EPS8L1, ETS2, EVL, FCGR2C, FOXL2, GP2, IFNA2, IRS4, KANSL3, MOB1A, PPIA, RPN1, RPTOR, SASS6, SH3KBP1, SHC1, SLC38A5, SNAPC4, SNX17, SRP68, STYX, TBC1D13, TMED3, TMEM184C, TPP2, TRAPPC9, TRIP4, VIRMA, VPS36
Column: 41540_2019_90_MOESM4_ESM.xlsx-CRC_GeneSets-Unnamed_238
Caption: of the data, the clusters of co-expression (subsequently referred to as modules, Supplemental Table **2**)  Supplemental Table 2

Genes (38): C10orf62, C19orf84, CCDC181, CCDC80, COX4I1, CSTF2T, CTAG2, CYP2W1, CYP4F3, DISP1, DSG3, EPS8L2, ETV4, F13A1, FCGR3A, FOXN1, GPAT2, IFNA4, IRX4, KDM2A, MOV10, PPP1R35, RSAD1, RTRAF, SDF4, SLC12A7, SLC9A6, SMC1A, SPAG7, STARD3, SUPT16H, TDRD7, TMEM62, TNIP2, TOMM20, TRIQK, TRPM7, VWA8
Column: 41540_2019_90_MOESM4_ESM.xlsx-CRC_GeneSets-Unnamed_239
Caption: of the data, the clusters of co-expression (subsequently referred to as modules, Supplemental Table **2**)  Supplemental Table 2

Genes (38): CCDC88A, CCL11, COX6B1, CSTF3, CTRC, CYP4F8, DUOX2, ERLEC1, EVA1A, FABP3, FMNL2, FOXO4, GPC2, IFNA10, ISM2, KDM5A, MREG, POLD2, PRKAG2, RUNDC1, SAV1, SDHB, SLC10A3, SLC19A2, SMS, SOX3, SPATA20, SPMIP5, STAT3, SYNE2, TESK1, TMEM87A, TOMM40L, TRAPPC11, TSPAN3, TYW2, VPS13B, WBP4
Column: 41540_2019_90_MOESM4_ESM.xlsx-CRC_GeneSets-Unnamed_240
Caption: of the data, the clusters of co-expression (subsequently referred to as modules, Supplemental Table **2**)  Supplemental Table 2

Genes (35): C11orf16, CCDC92, CCL14, COX8A, CTBP2, CTU2, CYP11B1, CYP4F11, DUOXA2, ERN2, F10, FAM20A, FCGR3B, FOXM1, FOXS1, GPR25, IFNA17, KCNE1, KHDC4, POLM, PRKAR1B, SAP30BP, SCFD1, SEC13, SLC25A44, SPOUT1, SPSB3, STAT5B, TEX10, TMOD3, TOR1AIP1, TRIM2, TSNARE1, TTC23, VPS28
Column: 41540_2019_90_MOESM4_ESM.xlsx-CRC_GeneSets-Unnamed_241
Caption: of the data, the clusters of co-expression (subsequently referred to as modules, Supplemental Table **2**)  Supplemental Table 2

Genes (42): C11orf42, CCDC102A, CCL21, CPSF6, CTR9, CUX2, CYP27A1, CYP46A1, CYRIA, DLG1, DUSP4, EPCIP, ERO1A, FABP1, FCMR, FOXN2, FRS3, GFUS, GPR27, IFNB1, KCNH5, LONP1, MRPL20, POLR2J, PSMA2, SDF2, SDR39U1, SERINC2, SLC25A5, SLC39A1, SNX12, SPTLC1, SQLE, STRADA, TDP1, TGFBR3, TOR1AIP2, TP53BP1, TRIM13, TRPV6, WASHC5, WDR4
Column: 41540_2019_90_MOESM4_ESM.xlsx-CRC_GeneSets-Unnamed_242
Caption: of the data, the clusters of co-expression (subsequently referred to as modules, Supplemental Table **2**)  Supplemental Table 2

Genes (36): C11orf87, CCDC102B, CCL26, CPSF7, CUEDC2, CXCR5, CYP39A1, DLGAP4, ETFDH, FABP6, FAM78A, FCN1, FRAT1, FSTL4, GPR31, IFNE, KATNIP, LPAR2, MRPL37, NTAQ1, SEC23A, SEMA4F, SF3A3, SLC25A14, SREBF1, SSNA1, STXBP4, TECPR2, TMC3, TOR3A, TPM1, TSC22D1, TTLL13, TUBGCP5, UBE2V2, XPO4
Column: 41540_2019_90_MOESM4_ESM.xlsx-CRC_GeneSets-Unnamed_243
Caption: of the data, the clusters of co-expression (subsequently referred to as modules, Supplemental Table **2**)  Supplemental Table 2

Genes (42): C14orf93, C22orf15, CD34, CEMIP2, CPT1A, CUL3, DACH1, DBP, DMTF1, DUSP10, ETHE1, FAM107B, FAM3B, FCRL3, FRAT2, FUT5, GPR39, IFNL1, KCNK9, LPO, MATCAP1, MRPL44, POMZP3, PSMC2, SEL1L, SFN, SLC25A43, SLC39A10, SPIN3, SRR, STOML2, SUMO2, TASL, TET2, TRIP4, TRMT1L, TUBGCP3, TXNIP, UBA6, UBE2W, WWP1, ZC3H13
Column: 41540_2019_90_MOESM4_ESM.xlsx-CRC_GeneSets-Unnamed_244
Caption: of the data, the clusters of co-expression (subsequently referred to as modules, Supplemental Table **2**)  Supplemental Table 2

Genes (42): BLTP1, C22orf42, CCDC181, CD59, CRAMP1, CUTC, CYP2R1, DARS1, DCUN1D2, DNAH3, ECH1, ETV5, FAM124A, FAM13A, FCRL4, FRS2, FUT7, GRIA1, IFT22, KCNS1, LSM4, MRPS15, PON2, PSMG3, SETD3, SFXN4, SH3BGRL3, SLC35A2, SMYD2, SPIN4, STARD4, STRBP, SUPT4H1, TIMM9, TMEM38B, TRPM7, TSEN15, TULP4, UBE2D3, UBE2Q2, YTHDF3, ZDHHC20
Column: 41540_2019_90_MOESM4_ESM.xlsx-CRC_GeneSets-Unnamed_245
Caption: of the data, the clusters of co-expression (subsequently referred to as modules, Supplemental Table **2**)  Supplemental Table 2

Genes (36): CA5A, CCL2, CD81, CRCT1, CWF19L1, CYP2W1, DBI, DDX43, DNAJB6, ECI2, EVA1C, FASLG, FDCSP, FXR1, GRIN1, IGFL1, KCNS2, LRATD1, LSM7, MRTO4, PON3, SETSIP, SIRT7, SLC38A5, SMYD3, SSR4, STX17, SUPT6H, TINF2, TSNAX, TSPAN3, UBE2K, UBE3A, UBXN2B, YWHAZ, ZMYM2
Column: 41540_2019_90_MOESM4_ESM.xlsx-CRC_GeneSets-Unnamed_246
Caption: of the data, the clusters of co-expression (subsequently referred to as modules, Supplemental Table **2**)  Supplemental Table 2

Genes (39): CA6, CCL8, CD93, CREBBP, CYP4F8, DNAJB9, EDAR, F3, FBLN7, FERMT3, GAS2L3, GRK1, IGSF1, INSYN1, KCNV1, KLHDC1, LSR, MSRB2, NHERF1, OTULINL, POP7, PSPH, SGPP1, SLC9A1, SMC1A, SNAP47, STAG2, STEEP1, SURF1, SUZ12, TMEM168, TSTD1, TTC23, UBAC2, UBL7, UGT8, UQCRB, ZC2HC1A, ZMYM5
Column: 41540_2019_90_MOESM4_ESM.xlsx-CRC_GeneSets-Unnamed_247
Caption: of the data, the clusters of co-expression (subsequently referred to as modules, Supplemental Table **2**)  Supplemental Table 2

Genes (39): C16orf46, CA10, CCL11, CD109, CRY2, CYB5R4, CYP11B1, DCAF10, DNAJC13, EDN3, F5, FAM171A1, FBP1, FFAR2, GABBR2, GCN1, GRM4, IGSF3, KCP, LTA4H, MTF2, POR, PTCD1, SHCBP1L, SLC16A1, SLC25A10, SMIM10L2B, SNAPIN, STK26, STX7, SURF2, TMED8, TMEM203, TTC13, UBL3, USO1, UTP23, ZC3H3, ZNF460
Column: 41540_2019_90_MOESM4_ESM.xlsx-CRC_GeneSets-Unnamed_248
Caption: of the data, the clusters of co-expression (subsequently referred to as modules, Supplemental Table **2**)  Supplemental Table 2

Genes (42): C16orf82, CA14, CCL14, CD248, CSH2, CYP20A1, CYP46A1, DDAH1, DELE1, DHRS7C, DNAJC24, EFNB2, FA2H, FAM184B, FCAR, FGD2, GCSH, GSG1L, IGSF11, KLHL20, LYSMD4, MTFR1L, POT1, PTGES, SIPA1L1, SLC25A19, SLC25A33, SMS, SNRPE, STX8, SURF6, SUV39H1, SYNGR2, TMED10, TMEM245, TUBGCP5, UAP1, UBR1, UCHL3, USP38, VCPIP1, ZFAND1
Column: 41540_2019_90_MOESM4_ESM.xlsx-CRC_GeneSets-Unnamed_249
Caption: of the data, the clusters of co-expression (subsequently referred to as modules, Supplemental Table **2**)  Supplemental Table 2

Genes (39): CABP4, CCL21, CD276, CHCT1, CSNK1G2, DAZAP2, DDC, DNAJC27, EGF, ENTREP2, FCER1G, FGF23, GABRQ, GDF11, GUCA1A, IL5, KIR2DL2, KMT2A, LYZL6, MTHFR, PPIA, PTPRN2, SIVA1, SLC25A39, SLC44A5, SNX27, SULT1A1, SWI5, SYAP1, SYNRG, TENT5A, TMEM178B, TMEM250, TXNIP, UBAP2L, UFM1, ULK3, UTP3, VIRMA
Column: 41540_2019_90_MOESM4_ESM.xlsx-CRC_GeneSets-Unnamed_250
Caption: of the data, the clusters of co-expression (subsequently referred to as modules, Supplemental Table **2**)  Supplemental Table 2

Genes (38): C17orf67, CACNA1A, CCL26, CDC42EP3, CTCF, DBP, DCLRE1A, DDX4, DIRAS1, DNAJC30, EGLN3, FCGR1A, FGL2, GAL3ST2, GDI2, GUCY2D, IL9R, KMT2C, MAP2K2, MIMS2, MTOR, PPP1R35, SACK1E, SLC16A14, SLC35B1, SNX12, SULT1A2, SYK, TACO1, TBXT, TMEM229B, TOMM5, UBE2Q1, UBE2Q2, UGGT2, USP3, UVSSA, ZFP41
Column: 41540_2019_90_MOESM4_ESM.xlsx-CRC_GeneSets-Unnamed_251
Caption: of the data, the clusters of co-expression (subsequently referred to as modules, Supplemental Table **2**)  Supplemental Table 2

Genes (37): C17orf78, CACNA1E, CD34, CDH2, CTDSP1, DCTN5, DCUN1D2, DDX27, DISP2, DND1, EEIG2, EHHADH, FGR, GALK1, GEMIN6, GUCY2F, IL16, KIR3DS1, KMT2E, MAP3K11, MUL1, PRKAG2, PRXL2A, PUS7, SLC38A10, SLC39A9, SNIP1, TAB3, TAMM41, TBC1D16, TMEM237, TOR1A, UBE2T, UBE3A, UPF3A, VPS13B, WDR1
Column: 41540_2019_90_MOESM4_ESM.xlsx-CRC_GeneSets-Unnamed_252
Caption: of the data, the clusters of co-expression (subsequently referred to as modules, Supplemental Table **2**)  Supplemental Table 2

Genes (37): CACNA2D4, CD59, CDH5, CTDSP2, DCUN1D1, DDX43, DLGAP2, ELL2, FLI1, GATA4, GEN1, HAAO, IL17RA, KMT5B, LYSET, MAZ, MUTYH, PHETA2, PRKAR1B, R3HDM2, SLC39A11, SLIRP, SNX7, SPIN3, SPRTN, SYT17, TAF1, TBC1D13, TBCD, TOR1B, UBL7, UBQLN4, USP12, USP8, VPS28, ZDHHC6, ZHX1
Column: 41540_2019_90_MOESM4_ESM.xlsx-CRC_GeneSets-Unnamed_253
Caption: of the data, the clusters of co-expression (subsequently referred to as modules, Supplemental Table **2**)  Supplemental Table 2

Genes (35): CACNB2, CD81, CDH6, CTNNA2, DCUN1D3, DEFB1, DLK2, DPY19L3, EML2, FAM114A1, FAM217B, FCGR2A, GHITM, HAPLN2, KLHL1, KSR1, MBD3, PSMA2, RAC1, SLC46A1, SMIM13, SORT1, SPIN4, SRD5A1, TAB2, TAF9B, TDRD7, TEFM, TMX1, TOR2A, UCHL5, USPL1, WASHC5, ZFP2, ZNF7
Column: 41540_2019_90_MOESM4_ESM.xlsx-CRC_GeneSets-Unnamed_254
Caption: of the data, the clusters of co-expression (subsequently referred to as modules, Supplemental Table **2**)  Supplemental Table 2

Genes (39): C19orf84, CACNB4, CD93, CDH11, CTSZ, DDX1, DENND2A, DMBX1, DRD1, EMP2, FAM149A, FAM222A, FCGR2B, GCKR, GLO1, HDAC7, IL36A, KLHL34, LARP4B, MED15, NADK, RAD51D, SMARCD2, SNAPC1, SPEN, SRP9, SSR4, TAOK3, TEN1, TESK1, TOR4A, TOX4, UBR1, UFC1, UTP14C, VPS13C, WDR5B, ZGRF1, ZNF16
Column: 41540_2019_90_MOESM4_ESM.xlsx-CRC_GeneSets-Unnamed_255
Caption: of the data, the clusters of co-expression (subsequently referred to as modules, Supplemental Table **2**)  Supplemental Table 2

Genes (40): CACNG2, CD109, CDH13, CTTN, DDX18, DENND4C, DHRS7C, DMP1, DTX1, ENDOD1, FAT1, FCGR2C, FHIP1A, FLT3, GDF2, GLRX3, IQCB1, KRABD1, LARS1, MED16, NASP, NTAQ1, PSMC2, RALA, SMARCE1, SNRNP40, SPR, SSR2, STAG2, TBC1D8B, TEPSIN, TEX10, TPRN, TRAF3, UHMK1, ULK3, VDAC3, VPS18, ZNF22, ZNF34
Column: 41540_2019_90_MOESM4_ESM.xlsx-CRC_GeneSets-Unnamed_256
Caption: of the data, the clusters of co-expression (subsequently referred to as modules, Supplemental Table **2**)  Supplemental Table 2

Genes (40): CACNG4, CD248, CDH19, CUL7, DDX21, DEPDC7, DMRTA1, DYNC1I2, EPB41L4A, FCGR3A, FCGRT, FHIP1B, FLT3LG, GFER, GLS2, HES7, IRF2BP1, KRT25, LEMD2, MED26, NBL1, NOAZFP, PSMG3, RAPGEF5, SMG8, SNW1, SRM, STK26, TCEAL1, TFRC, TGFBR3, TRAF2, TRAPPC6B, URB2, USP3, VPS33B, VPS36, WHR1, WWP1, ZNF250
Column: 41540_2019_90_MOESM4_ESM.xlsx-CRC_GeneSets-Unnamed_257
Caption: of the data, the clusters of co-expression (subsequently referred to as modules, Supplemental Table **2**)  Supplemental Table 2

Genes (36): C20orf203, CACNG5, CD276, CDHR3, CWC15, DDX23, DERA, DIRAS1, DNAH1, DYNC2LI1, EPHA2, FAM167A, FMNL1, GLUD1, IRS4, KRT38, LENG8, METRNL, NBPF3, RBM28, SKIC8, SMYD5, SNX6, SRRM1, STX6, SUV39H1, TCEAL4, TIMM22, TJP2, TLCD1, TRIM32, TRIP11, USP21, VWA8, YTHDF3, ZNF251
Column: 41540_2019_90_MOESM4_ESM.xlsx-CRC_GeneSets-Unnamed_258
Caption: of the data, the clusters of co-expression (subsequently referred to as modules, Supplemental Table **2**)  Supplemental Table 2

Genes (40): CACNG6, CDC42EP3, CDIP1, CWF19L2, DDX47, DGAT2, DISP2, DNAH5, DYNLRB2, EPCIP, EPHA4, FAM174B, FCGR3B, FGF18, FMO1, GGN, GLUD2, HGFAC, IRX4, KRTAP2-3, LGALS3, MEX3D, NDC1, PSPH, RBM48, SNF8, SOCS4, SRSF4, SUCO, SYAP1, TCEAL8, TLK2, TMBIM4, TMC3, TTC5, USP8, VPS45, WBP4, WDR72, YWHAZ
Column: 41540_2019_90_MOESM4_ESM.xlsx-CRC_GeneSets-Unnamed_259
Caption: of the data, the clusters of co-expression (subsequently referred to as modules, Supplemental Table **2**)  Supplemental Table 2

Genes (37): ATOSA, CACNG8, CDH2, CDK2AP1, CEMIP2, CYB5R2, DDX51, DHTKD1, DLGAP2, DNAH8, DZIP3, EPHA10, FCMR, FGF19, FOLR2, GJA3, GMNN, ISM2, KRTAP3-3, MGMT, NDUFS5, PTCD1, RCC1L, SNX11, SOS2, SSU72, TADA1, TBXT, TCEAL9, TMC6, TMEM11, TRMO, TTC8, VPS72, WDR73, ZBED5, ZNF572
Column: 41540_2019_90_MOESM4_ESM.xlsx-CRC_GeneSets-Unnamed_260
Caption: of the data, the clusters of co-expression (subsequently referred to as modules, Supplemental Table **2**)  Supplemental Table 2

Paper: PMC6459838 (part 24 of 35)
